Gene lists read by software from the paper's tables and supplementary files (Rummagene). Names were converted to human gene symbols, whatever the organism studied; row order is not kept.

Genes (7): VBP1 GAPDH AHCY PEX19 CKM ALDOA ADH4
Column: 18_2014_1558_MOESM6_ESM.xlsx-6b_AHA_D5andorD10vsYA_down-Unnamed_14
Caption: 6a: Spreadsheet of AHA-modified peptides showing increased abundance in D5 and/or D10 animals when compared with young adults 6b: Spreadsheet of AHA-modified peptides showing decreased abundance in D5 and/or D10 animals when compared with young adults (XLSX 29 kb)

Genes (13): HSPA4L NEFH LGALS4 SLMAP PAPSS1 ISYNA1 SVEP1 HNRNPA3 GSTP1 CRYAB HSPA8 FTH1 FASN
Column: 18_2014_1558_MOESM5_ESM.xlsx-5a_YAHS_vs_YA_up-Unnamed_7
Caption: 5a: Spreadsheet of proteins showing increased abundance in heat shocked young adult animals when compared with age-matched controls 5b: Spreadsheet of proteins showing decreased abundance in heat shocked young adult animals when compared with age-matched controls 5c: Spreadsheet of proteins showing increased abundance in heat shocked D5 animals when compared with age-matched controls 5d: Spreadsheet of proteins showing decreased abundance in heat shocked D5 animals when compared with age-matched controls 5e: Spreadsheet of proteins showing increased abundance in heat shocked D10 animals when compared with age-matched controls 5f: Spreadsheet of proteins showing decreased abundance in heat shocked D10 animals when compared with age-matched controls (XLSX 33 kb)

Genes (12): YBX1 CRYAB CKB CAT DBI CRISP3 CRAT ADH4 AKR1B10 CKM DSPP UQCRC2
Column: 18_2014_1558_MOESM5_ESM.xlsx-5b_YAHS_vs_YA_down-Unnamed_7

Genes (121): VAPA ACSM4 SNX12 DHX9 MUC2 FAXC GPT WFDC8 PPP1R7 LSM7 UAP1 ASNS DLG1 MPI RAB11A TXNL1 INPP5A APEH AKR1B1 PLS3 SARNP PXDN NXN MTHFD1 ALDH8A1 NASP USP14 VPS35 ACP3 NXNL2 KRTAP19-8 CCAR1 MPPED1 UBE2L3 HAT1 ACSL4 FKBP1A RRBP1 SF3B1 TPPP2 RMDN1 NAA38 SKP1 HMGA2 PKM FAF1 LMNA GNPDA1 SERPINI2 MIF USP5 FTH1 SPTAN1 CLEC4A IST1 PARK7 KLRF2 SMARCE1 CTSA HPGDS ANP32A PPM1B GCLC GPS1 SDR9C7 BDH1 RRM1 CAP1 HMGB2 PRG4 SCPEP1 ZWILCH NEFH NPC2 NOVA1 RANGAP1 GTPBP1 COPB2 CCDC18 FLNA RABGGTA MUC5AC FABP4 NDRG1 ELOC UBA2 TPR HINT1 TAGLN3 CHMP1B MTA3 PSMD13 SMARCC1 HEXA CBX1 CST5 LGMN SERPINB4 GBE1 SDHA PFKFB2 STRN3 SUMO1 WDR1 XG PGM1 PPIF PLAA DSPP HSPB1 CTSL ANXA5 DUT LYPLA1 BOLA1 CMPK1 PSMD5 EIF5A TST PBRM1 ESD
Column: 18_2014_1558_MOESM3_ESM.xlsx-3d_D10HS_vs_YAHS_-HS_up-Unnamed_7
Caption: 3a: Spreadsheet of proteins showing increased abundance in day 10 animals when compared with young adults 3b: Spreadsheet of proteins showing decreased abundance in day 10 animals when compared with young adults 3c.1: Breakdown by worm Gene Ontology (cellular component) of proteins increased in D10 animals when compared with YA. 3c.2: Breakdown by human Gene Ontology (cellular component) of unclassified proteins increased in D10 animals when compared with YA. 3c.3: Breakdown by worm Gene Ontology (cellular component) of proteins decreased in D10 animals when compared with YA. 3c.4: Breakdown by human Gene Ontology (cellular component) of unclassified proteins decreased in D10 animals when ompared with YA. 3d: Spreadsheet of proteins showing increased abundance in D10 animals when compared with young adults; proteins increased in D10 heat shocked animals were compared with young adult heat shocked animals, excluding proteins showing changed abundance due to heat shock. 3e: Spreadsheet of proteins showing decreased abundance in D10 animals when compared with young adults; proteins decreased in D10 heat shocked animals were compared with young adult heat shocked animals, excluding proteins showing changed abundance due to heat shock. 3f.1: Breakdown by worm Gene Ontology (cellular component) of proteins increased in D10 heat shocked animals were compared with YA heat shocked animals, excluding proteins showing changed abundance due to heat shock. 3f.2: Breakdown by human Gene Ontology (cellular component) of unclassified proteins increased in D10 animals when compared with YA. 3f.3: Breakdown by worm Gene Ontology (cellular component) of proteins decreased in D10 heat shocked animals were compared with YA heat shocked animals, excluding proteins showing changed abundance due to heat shock. 3f.4: Breakdown by human Gene Ontology (cellular component) of unclassified proteins decreased in D10 animals when compared with YA (XLSX 118 kb)

Genes (149): GCN1 ALDH7A1 AKAP1 DHRS4 HSD17B4 CBS NAA15 ZNF277 EIF3A EIF5B STAB2 CNBP UQCRH GLUL TXNDC12 NDUFS2 NIT1 TIMM50 ACSL1 MAT1A ECI2 AKR1B1 MISO1 BYSL SLC25A10 PRG4 ALDOA TIMM8A DRG1 AUH CNDP2 NUCLEOLIN CYB5A IDE SELENBP1 PGC MRPS22 EIF3F ACAA2 PYCR1 SLC25A12 VWDE BCKDHA ABCF3 IPO5 NDUFA13 ALDH9A1 ADK GLUD1 PABPC1 BDH2 NDUFA8 IDH3G HNRNPDL MED15 IVD RPGR DAP NOP58 AGXT2 DDT POLD3 AGO1 PRSS16 NDUFB10 SCP2 MTHFR COX4I1 SGPL1 GANAB OAT DNAJA1 EIF4A2 SGTA CYB5R3 GSTP1 SDR16C5 IDH2 SPATS2 RPIA GRWD1 ACAD8 HSP90B1 IDH3B NAA25 TTN PHGDH SCCPDH ACOX1 EIF2S3 EIF1AX RPL27A CHCHD3 NDUFS4 DNPEP NOP56 UQCRQ ACSF2 HDLBP TGDS MYBBP1A GLDC SLC25A11 DDX60 AMPD2 DHTKD1 NHERF2 ABCF2 TRAP1 ACACB PCCB WDR43 GALE FKBP9 GOLGA4 HRNR GYS1 MCCC1 LNPEP ACAT1 RRP12 CPS1 AGPS SMTNL1 AASS CNN1 IGF2BP2 PDXDC1 POLR1C HPGDS ECEL1 HSD17B8 HEATR1 ALDH3A1 CTSE CTSA CTSB POR DTYMK SQOR NDUFB9 EIF3H HACL2 AHCY DHRS1 FABP3 HACL1 HRC DDX17
Column: 18_2014_1558_MOESM3_ESM.xlsx-3e_D10HS_vs_YAHS_-HS_down-Unnamed_7

Genes (56): USP14 XG HSPB1 SUMO1 SORD CRYAB TPR UBE2L3 UROC1 RRM1 ACSM4 NXN RAB11A USP5 BUB3 TAGLN3 CTSL TPD52 PXDN ZWILCH NEFH ANP32A SARNP DSPP FTH1 HPGDS LGALS4 USP7 DUT PRG4 NUP50 VPS13A FABP4 HMGB2 CST5 FAXC DLG1 CTSB HEXA KLRF2 SDHA HSPA8 NASP CAP1 ANXA5 CKB MUC2 ACSL4 SUCLG1 HMGA2 EIF4A3 MPPED1 PSMD13 PBRM1 MTA3 LAMC1
Column: 18_2014_1558_MOESM2_ESM.xlsx-2a_D5_vs_YA_up-Unnamed_7
Caption: 2a: Spreadsheet of proteins showing increased abundance in day 5 animals when compared with young adults 2b: Spreadsheet of proteins showing decreased abundance in day 5 animals when compared with young adults 2c.1: Breakdown by worm Gene Ontology (cellular component) of proteins increased at D5 when compared with YA. 2c.2: Breakdown by human Gene Ontology (cellular component) of unclassified proteins increased at D5 when compared with YA. 2c.3: Breakdown by worm Gene Ontology (cellular component) of proteins decreased at D5 when compared with YA. 2c.4: Breakdown by human Gene Ontology (cellular component) of unclassified proteins increased at D5 when compared with YA (XLSX 76 kb)

Genes (70): ADK GANAB ALDOA SLMAP PYCR1 FKBP9 NXNL2 NOC4L ADH4 HNRNPDL CKM TRAP1 PRG4 LGALS4 MCCC1 NEFH AHCY CAT STAB2 TBL3 DAP TXNDC12 RIDA HPGDS CRISP3 SQOR CENPE NHERF2 XDH NOP56 SELENBP1 CNN1 NUCLEOLIN ACSL1 DBI AKR1B10 MTHFR HDLBP AMPD2 ABCF1 CBS LACTB2 CTSA HSD17B8 MUC17 IGF2BP2 CTSZ ACADSB VWDE MAT1A CHCHD3 NOP58 DDT ACOX1 AKR1B1 GLDC ACACB FABP3 MSRA GCSH SCP2 WIF1 AGPS CPS1 GLUD1 GPI SPATS2 ALDH7A1 HSD17B4 HSP90B1
Column: 18_2014_1558_MOESM2_ESM.xlsx-2b_D5_vs_YA_down-Unnamed_7

Paper: PMC4131143
